Paper: PMC10837238
Source: Rummagene, which extracts columns of genes from supplementary tables. Genes are given as human symbols even where the study used another organism, and not in the table's order.

Column: 401_2023_2675_MOESM1_ESM.docx-4-Target_mRNA
Genes (10): CXCL10, CXCL11, CXCL8, CXCL9, GAPDH, HPRT1, IL1B, IL6, SPG11, TNF
